Paper: PMC10055242 (part 3 of 3)
Source: Rummagene, which extracts columns of genes from supplementary tables. Genes are given as human symbols even where the study used another organism, and not in the table's order.

Column: media-3.xlsx-CD8_T_Cells-Unnamed_0; media-3.xlsx-CD8_T_Cells-gene
Caption: synovial tissue and blood samples identified 14 CD4+ T cell subsets (Figure 2A,B, S4A, **Table S2**)
Genes (1093): AAK1, ABHD14B, ABLIM1, ABRACL, ACAP1, ACOT7, ACTB, ACTG1, ACTN1, ACTN4, ACTR2, ADAR, ADGRE5, ADGRG1, ADRB2, AHI1, AHNAK, AIF1, AKAP13, AKAP9, AKNA, ALDOA, ALKBH7, ALOX5AP, ANAPC11, ANAPC16, ANKRD12, ANKRD44, ANP32B, ANP32E, ANXA1, ANXA2, ANXA2R, ANXA5, ANXA6, AOAH, AP2S1, APBB1IP, APMAP, APOBEC3G, APRT, AQP3, ARAP2, AREG, ARGLU1, ARHGAP15, ARHGAP4, ARHGAP9, ARHGDIA, ARHGDIB, ARID4B, ARID5B, ARL6IP1, ARL6IP4, ARLN, ARPC1B, ARPC2, ARPC3, ARPC4, ARPC5, ARPC5L, ASF1B, ASH1L, ASPM, ATAD2, ATF3, ATF7IP, ATM, ATP2B4, ATP5F1A, ATP5F1D, ATP5F1E, ATP5IF1, ATP5MC2, ATP5MC3, ATP5ME, ATP5MF, ATP5MG, ATP5MJ, ATP5MK, ATP5PB, ATP5PD, ATP5PF, ATP5PO, ATP6V0C, ATP6V0E1, ATP6V1F, ATP6V1G1, ATRX, B2M, BACC1, BANF1, BARD1, BAZ1B, BBLN, BCL11B, BCLAF1, BHLHE40, BIN2, BIRC3, BIRC5, BLOC1S1, BRD2, BRK1, BSG, BST2, BTF3, BTG1, BTG2, BUB3, C12orf57, C12orf75, C19orf53, C1QBP, C1orf162, C1orf21, CACYBP, CALM1, CALM2, CALM3, CALR, CAMK4, CANX, CAP1, CAPG, CAPN2, CAPZA1, CARD19, CARHSP1, CAST, CBLB, CBX3, CBX5, CCDC167, CCDC85B, CCL4, CCL4L2, CCL5, CCND3, CCNH, CCNI, CCNL1, CCR7, CD2, CD247, CD27, CD320, CD37, CD3D, CD3G, CD44, CD46, CD48, CD52, CD53, CD55, CD6, CD63, CD69, CD7, CD74, CD82, CD8A, CD8B, CD96, CD99, CDC25B, CDC42EP3, CDCA7, CDCA8, CDK1, CDK17, CDK2AP2, CDK4, CDKN2A, CDT1, CELF2, CEMIP2, CENPF, CENPH, CENPK, CENPM, CENPN, CENPU, CENPW, CENPX, CFL1, CFLAR, CHCHD10, CHCHD2, CHD1, CHD2, CHST12, CHURC1, CIB1, CKAP2, CKAP2L, CKAP5, CKLF, CKS1B, CKS2, CLEC2B, CLIC1, CLK1, CLSPN, CLTA, CLU, CMC1, CNBP, CNN2, CNTRL, COMMD6, COPE, COPS9, CORO1A, COTL1, COX4I1, COX5A, COX5B, COX6A1, COX6B1, COX6C, COX7A2, COX7A2L, COX7B, COX7C, COX8A, COXFA4, CREM, CRIP1, CSNK2B, CST7, CSTB, CTSA, CTSC, CTSD, CTSW, CUTA, CX3CR1, CXCR3, CXCR4, CYBA, CYRIB, CYTH1, DAZAP2, DBI, DCTN3, DDB2, DDIT4, DDT, DDX17, DDX24, DDX39A, DDX3X, DDX5, DDX6, DEK, DGKA, DHFR, DNAJA1, DNAJB1, DNAJB6, DNAJC9, DNMT1, DOCK8, DOK2, DRAP1, DSTN, DTYMK, DUSP1, DUSP2, DUSP4, DUT, DYNC1H1, DYNC2I2, DYNLL1, EDF1, EEF1A1, EEF1B2, EEF1D, EEF1G, EEF2, EFHD2, EIF1, EIF2S3, EIF3E, EIF3F, EIF3G, EIF3H, EIF3K, EIF3L, EIF4B, EIF4G2, EIF5A, ELOB, EML4, EMP3, ENO1, EPC1, ERH, ERP29, EWSR1, EZH2, EZR, FABP5, FAM111A, FANCI, FAU, FBL, FCGR3A, FCMR, FCRL6, FDPS, FEN1, FGFBP2, FIS1, FKBP1A, FKBP8, FLNA, FLT3LG, FNBP1, FNBP4, FOS, FOSB, FOXP1, FTH1, FTL, FUS, FXYD2, FXYD5, FXYD7, FYN, GABARAP, GABARAPL2, GADD45B, GAPDH, GATA3, GBP5, GCC2, GGH, GLG1, GLIPR1, GLIPR2, GLUL, GMFG, GMNN, GNB2, GNG2, GNG5, GNLY, GPBP1, GPR183, GPRIN3, GPSM3, GPX4, GSTK1, GSTO1, GSTP1, GTF3A, GTSE1, GUK1, GUSB, GYPC, GZMA, GZMB, GZMH, GZMK, GZMM, H1-2, H1-3, H1-4, H2AX, H2AZ1, H2AZ2, H3-3A, H4C3, HCLS1, HCST, HELLS, HERC5, HERPUD1, HIGD2A, HINT1, HLA-A, HLA-B, HLA-C, HLA-DMA, HLA-DPA1, HLA-DPB1, HLA-DQA1, HLA-DQA2, HLA-DQB1, HLA-DRA, HLA-DRB1, HLA-DRB5, HLA-E, HMGB1, HMGB2, HMGN1, HMGN2, HNRNPA1, HNRNPA2B1, HNRNPA3, HNRNPAB, HNRNPD, HNRNPF, HNRNPR, HOPX, HP1BP3, HPRT1, HSP90AA1, HSP90B1, HSPA1A, HSPA5, HSPA8, HSPB1, HSPD1, HSPH1, ID2, IDH2, IDS, IER2, IFI16, IFI27L2, IFI6, IFIH1, IFIT1, IFIT2, IFIT3, IFITM1, IFITM2, IFITM3, IFNG, IFRD1, IFT25, IKZF3, IL10RA, IL2RG, IL32, IL7R, ILF3, INPP4B, IQGAP1, IRF1, ISCU, ISG15, ISG20, ITGA4, ITGAL, ITGB1, ITGB2, ITGB7, ITK, ITM2A, ITM2B, ITM2C, JAK1, JPT1, JTB, JUN, JUNB, KIF20B, KIF22, KIFC1, KLF2, KLF3, KLF6, KLRD1, KLRG1, KLRK1, KMT2A, KMT2E, KNL1, KPNA2, KPNB1, KRT10, KRTCAP2, LAG3, LAMTOR1, LAMTOR4, LBH, LBR, LCP1, LDHA, LDHB, LDLRAP1, LEF1, LEPROTL1, LGALS1, LGALS3, LIG1, LIME1, LITAF, LMNA, LMNB1, LNPEP, LRRFIP1, LSM2, LSM3, LSM4, LSM5, LSM7, LSP1, LTB, LY6E, LYAR, LYST, MACF1, MACROH2A1, MAD2L1, MAD2L2, MAGOH, MAL, MAPRE2, MATK, MBNL1, MBP, MCL1, MCM2, MCM3, MCM4, MCM5, MCM6, MCM7, MDH2, MEA1, MGAT4A, MGST3, MICOS10, MICOS13, MIF, MIS18BP1, MKI67, MRPL51, MRPL52, MRPL54, MRPS21, MSN, MT-ATP6, MT-ATP8, MT-CO1, MT-CO2, MT-CO3, MT-CYB, MT-ND1, MT-ND2, MT-ND3, MT-ND4, MT-ND4L, MT-ND5, MT-ND6, MT1E, MT2A, MTHFD1, MYADM, MYC, MYCBP2, MYH9, MYL12A, MYL12B, MYL6, MYO1F, MYO1G, MZT1, MZT2B, N4BP2L2, NAA38, NACA, NAP1L1, NASP, NCAPD3, NCAPG2, NCAPH, NCOR1, NCR3, NDC80, NDFIP1, NDUFA1, NDUFA11, NDUFA12, NDUFA13, NDUFA2, NDUFA3, NDUFA6, NDUFA7, NDUFB1, NDUFB10, NDUFB11, NDUFB2, NDUFB4, NDUFB7, NDUFB8, NDUFB9, NDUFC2, NDUFS5, NEDD8, NELL2, NFATC2, NFKBIZ, NHERF1, NIBAN1, NIPBL, NKG7, NKTR, NME2, NOP53, NOP58, NOSIP, NPM1, NR3C1, NR4A2, NR4A3, NRM, NSA2, NSD2, NUCB2, NUCKS1, NUDT1, NUDT21, NUSAP1, OASL, OAZ1, OCIAD2, OGA, OPTN, OST4, OSTF1, OXNAD1, PA2G4, PABPC1, PAFAH1B1, PAFAH1B3, PARK7, PARP8, PASK, PBXIP1, PCBP1, PCED1B, PCLAF, PCNA, PDCD5, PDE4B, PDIA3, PDIA6, PEBP1, PET100, PFDN5, PFN1, PGAM1, PGK1, PHB2, PHF11, PHF19, PHLDA1, PIK3IP1, PIK3R1, PIM1, PIM2, PKM, PKMYT1, PLAAT4, PLAC8, PLEK, PLP2, PLSCR3, PMAIP1, PNISR, PNRC1, POLR2A, POLR2L, POMP, PPDPF, PPIA, PPIB, PPM1G, PPP1CA, PPP1R12A, PPP1R15A, PPP1R18, PPP2R5C, PRC1, PRDX1, PRDX2, PRDX3, PRDX5, PRDX6, PRELID1, PRF1, PRKCH, PRPF38B, PRR13, PRRC2C, PRSS23, PSAP, PSIP1, PSMA2, PSMA4, PSMA6, PSMA7, PSMB1, PSMB10, PSMB2, PSMB3, PSMB6, PSMB8, PSMB9, PSMC3, PSMD8, PSME1, PSME2, PSTPIP1, PTBP1, PTGER2, PTGER4, PTMA, PTMS, PTP4A2, PTPN22, PTPN7, PTPRC, PTPRCAP, PTTG1, PXN, PYURF, RAB1B, RAB5IF, RABAC1, RAC1, RAC2, RACGAP1, RACK1, RAD21, RALGAPA1, RALY, RAN, RANBP1, RANBP2, RAP1B, RASAL3, RASGRP2, RASSF1, RBBP7, RBIS, RBM25, RBM3, RBM39, RBPJ, RBX1, RCAN3, REEP5, REL, RESF1, RGCC, RGS1, RGS10, RHOA, RHOB, RHOC, RHOH, RIPOR2, RNASEH2A, RNASEK, RNF125, RNF149, RNF19A, RNF213, ROCK1, ROMO1, RORA, RPA3, RPL10, RPL10A, RPL11, RPL12, RPL13, RPL13A, RPL14, RPL15, RPL17, RPL18, RPL18A, RPL19, RPL21, RPL22, RPL22L1, RPL23, RPL23A, RPL24, RPL26, RPL27, RPL27A, RPL28, RPL29, RPL3, RPL30, RPL31, RPL32, RPL34, RPL35, RPL35A, RPL36, RPL36A, RPL36AL, RPL37, RPL37A, RPL38, RPL39, RPL39L, RPL4, RPL41, RPL5, RPL6, RPL7, RPL7A, RPL8, RPL9, RPLP0, RPLP1, RPLP2, RPS10, RPS11, RPS12, RPS13, RPS14, RPS15, RPS15A, RPS16, RPS17, RPS18, RPS19, RPS2, RPS20, RPS21, RPS23, RPS24, RPS25, RPS26, RPS27, RPS27A, RPS27L, RPS28, RPS29, RPS3, RPS3A, RPS4X, RPS5, RPS6, RPS7, RPS8, RPS9, RPSA, RRM1, RRM2, RSL24D1, RSRC2, RSRP1, RTRAF, RUNX3, S100A10, S100A11, S100A4, S100A6, S1PR5, SAC3D1, SAE1, SAMD3, SAMHD1, SAP18, SARAF, SASH3, SAT1, SATB1, SBDS, SCAF11, SEC61B, SEC61G, SELENOH, SELENOW, SELL, SEM1, SEPTIN11, SEPTIN7, SERF2, SERINC1, SERTAD1, SF1, SF3B1, SF3B5, SF3B6, SFPQ, SGO2, SH2D1A, SH2D2A, SH3BGRL3, SH3KBP1, SIVA1, SKA2, SKAP1, SLBP, SLC25A5, SLC25A6, SLC2A3, SLC38A1, SLC38A2, SLC43A3, SLC75A1, SLC7A5, SLFN5, SMC1A, SMC2, SMC3, SMC4, SMCHD1, SMDT1, SMG1, SMS, SNRNP25, SNRPB, SNRPD1, SNRPD2, SNRPE, SNRPF, SNRPG, SNU13, SNX3, SOCS1, SOCS3, SOD1, SON, SPINT2, SPN, SPON2, SPTAN1, SQSTM1, SRGN, SRP14, SRP9, SRPRA, SRSF10, SRSF11, SRSF2, SRSF3, SRSF5, SRSF7, SSBP1, SSR2, SSR4, SSRP1, SSU72, ST13, STAT1, STAT3, STAT4, STK17A, STK17B, STK4, STMN1, STOM, STUB1, SUB1, SUMO1, SUMO2, SUN2, SUPT16H, SYNE1, SYNE2, SYNRG, SYTL3, TACC3, TAF15, TAGAP, TAGLN2, TALDO1, TAP2, TAPBP, TBCA, TBCB, TBX21, TC2N, TCF19, TCF25, TCF7, TENT5C, TESC, TESPA1, TFDP1, TGFB1, TGFBR3, TIGIT, TIMP1, TK1, TLE5, TLN1, TMA7, TMBIM6, TMC8, TMED2, TMEM106C, TMEM109, TMEM123, TMEM14B, TMEM258, TMEM50A, TMPO, TMSB10, TMSB4X, TMX4, TNF, TNFAIP3, TNFRSF1B, TOB1, TOMM22, TOMM5, TOMM6, TOMM7, TOP2A, TPI1, TPM3, TPM4, TPST2, TPT1, TPX2, TRABD2A, TRADD, TRAPPC1, TRIR, TRMT112, TSC22D3, TSPO, TSPYL2, TSTD1, TUBA1A, TUBA1B, TUBA1C, TUBA4A, TUBB, TUBB4B, TXN, TXNIP, TYMS, UBA52, UBB, UBC, UBE2A, UBE2C, UBE2L6, UBE2S, UBE2T, UBL5, UBXN1, UBXN4, UCP2, UFC1, UFD1, UHRF1, UQCC2, UQCR10, UQCR11, UQCRB, UQCRH, UQCRQ, USP1, USP15, UTRN, UXT, VAMP8, VCP, VDAC1, VIM, VPS13C, WDR1, WDR83OS, WIPF1, WNK1, WSB1, XCL1, XCL2, YBX1, YEATS4, YME1L1, YWHAB, YWHAH, YWHAQ, ZBP1, ZC3HAV1, ZEB2, ZFP36, ZFP36L2, ZNF331, ZNF428, ZNF683, ZWINT, ZYX

Column: media-3.xlsx-Innate_T_Cells-Unnamed_0; media-3.xlsx-Innate_T_Cells-gene
Caption: synovial tissue and blood samples identified 14 CD4+ T cell subsets (Figure 2A,B, S4A, **Table S2**)
Genes (913): ABHD14B, ABHD17A, ABI3, ABLIM1, ACAA2, ACAP1, ACAP2, ACTB, ACTG1, ACTN4, ACTR2, ACTR3, ADAM10, ADAM8, ADAR, ADD1, ADD3, ADGRE5, ADGRG1, AFF4, AGTRAP, AHNAK, AKAP13, AKAP9, AKR1C3, ALDOA, ALOX5AP, ANAPC11, ANAPC16, ANKRD12, ANKRD44, ANXA2, ANXA5, AOAH, APMAP, APOBEC3G, APOL6, APRT, AQP3, ARAP2, AREG, ARF5, ARGLU1, ARHGAP25, ARHGAP30, ARHGAP9, ARHGDIB, ARID4B, ARID5B, ARL4C, ARL6IP4, ARPC2, ARPC3, ARPC5L, ATF7IP, ATM, ATP2B4, ATP5F1C, ATP5F1D, ATP5F1E, ATP5IF1, ATP5MC2, ATP5MC3, ATP5ME, ATP5MF, ATP5MG, ATP5MJ, ATP5MK, ATP5PD, ATP5PF, ATP5PO, ATP6V0E1, ATP6V1F, ATP6V1G1, ATRX, AURKAIP1, B4GALT1, BANF1, BATF, BBLN, BCLAF1, BHLHE40, BIN2, BIRC6, BLOC1S1, BPTF, BRK1, BSG, BST2, BTF3, BTG1, BTG2, C12orf57, C12orf75, C19orf53, C1QBP, C1orf162, C1orf21, CALM1, CALM3, CALR, CAMK4, CANX, CAP1, CAPG, CAPN2, CARD16, CASP4, CASP8, CAST, CBLB, CCL3, CCL4, CCL4L2, CCL5, CCND2, CCND3, CCNI, CCNL1, CCR6, CD164, CD247, CD27, CD300A, CD3D, CD3E, CD3G, CD40LG, CD44, CD46, CD47, CD48, CD52, CD53, CD55, CD6, CD63, CD69, CD7, CD74, CD8A, CD96, CDC42SE1, CDK2AP2, CDKN2D, CEBPD, CELF2, CEMIP2, CFL1, CFLAR, CHCHD10, CHCHD2, CHD1, CHST12, CHURC1, CIB1, CIRBP, CITED2, CLDND1, CLEC2D, CLIC1, CLIC3, CLK1, CMC1, CNBP, CNN2, CNOT2, COMMD6, COPE, COPS9, COTL1, COX17, COX4I1, COX5A, COX5B, COX6A1, COX6B1, COX6C, COX7A2, COX7B, COX7C, COX8A, COXFA4, CREM, CRIP1, CRTAM, CSRNP1, CST7, CSTB, CTSA, CTSD, CTSW, CX3CR1, CXCR4, CXXC5, CYBA, CYFIP2, CYTH1, DAZAP2, DBI, DDIT4, DDT, DDX17, DDX3X, DDX5, DDX6, DGKZ, DHRS7, DIAPH1, DIP2A, DNAJA1, DNAJB1, DNAJB14, DOCK10, DOCK8, DOK2, DPP4, DSTN, DUSP1, DUSP2, DUSP4, DYNC1H1, DYNLL1, EDF1, EEF1A1, EEF1B2, EEF1D, EEF1G, EEF2, EFHD2, EGR1, EIF1, EIF3A, EIF3E, EIF3F, EIF3G, EIF3H, EIF3K, EIF3L, EIF4G2, EIF5A, ELF1, ELOB, ELOC, EML4, EOMES, EPB41, ERAP2, ERGIC1, ERH, ERN1, ERP29, EZR, FABP5, FAU, FBL, FCER1G, FCGR3A, FCRL6, FGFBP2, FGR, FIS1, FKBP11, FLNA, FLOT1, FLT3LG, FNBP1, FNBP4, FOS, FOSB, FOSL2, FTH1, FTL, FUS, FXYD5, FYN, G6PD, GABARAP, GABARAPL2, GADD45B, GAPDH, GBP2, GBP5, GLG1, GLIPR2, GLRX, GMFG, GNB2, GNG2, GNG5, GNLY, GNPTAB, GOLGA4, GOLGB1, GPAA1, GPR174, GPR183, GPRIN3, GPSM3, GPX4, GSK3B, GSN, GSTP1, GTF3A, GUK1, GYPC, GZMA, GZMB, GZMH, GZMK, GZMM, H1-4, H2AZ1, H3-3A, H3-3B, H4C3, HCST, HDDC2, HIGD2A, HINT1, HLA-C, HLA-DMA, HLA-DPA1, HLA-DPB1, HLA-DQA1, HLA-DQA2, HLA-DQB1, HLA-DRA, HLA-DRB1, HLA-DRB5, HM13, HMGN2, HMGN3, HNRNPA1, HNRNPA3, HNRNPU, HOPX, HSH2D, HSP90AA1, HSP90AB1, HSP90B1, HSPA5, HSPA8, HSPD1, HUWE1, ICAM2, IDH2, IDS, IER2, IFITM1, IFITM2, IFITM3, IFNG, IFRD1, IGFBP7, IGFLR1, IKZF1, IKZF3, IL10RA, IL2RB, IL2RG, IL32, IL7R, INPP4B, INPP5D, IQGAP1, IQGAP2, ITGA4, ITGAL, ITGAM, ITGB1, ITGB2, ITGB7, ITM2A, ITPRIP, ITSN2, IVNS1ABP, JAK1, JAML, JTB, JUN, JUNB, KAT6B, KDM5A, KIR3DL2, KLF3, KLF6, KLRB1, KLRC1, KLRC2, KLRC4, KLRD1, KLRF1, KLRG1, KLRK1, KMT2A, KMT2C, KMT2E, KRT10, KRTCAP2, LAG3, LAIR1, LAMP1, LAMTOR1, LAMTOR4, LAPTM5, LAT, LAT2, LBH, LBR, LCK, LCP1, LDHB, LGALS1, LGALS3, LIMD2, LIME1, LITAF, LMNA, LNPEP, LPP, LPXN, LSM7, LSP1, LTB, LY6E, LYAR, LYN, LYST, MACF1, MAFF, MAP3K8, MAPK1, MAPRE2, MATK, MBNL1, MBP, MCL1, MCTP2, MGAT4A, MICOS10, MIF, MPG, MRPL41, MSN, MT-ATP6, MT-ATP8, MT-CO1, MT-CO2, MT-CO3, MT-CYB, MT-ND1, MT-ND2, MT-ND3, MT-ND4, MT-ND4L, MT-ND5, MT-ND6, MT2A, MYADM, MYC, MYCBP2, MYH9, MYL12A, MYL12B, MYL6, MYO1F, MYO1G, MYOM2, N4BP2L2, NACA, NAMPT, NCAM1, NCKAP1L, NCOR1, NCOR2, NCR3, NDUFA1, NDUFA11, NDUFA12, NDUFA13, NDUFA2, NDUFA3, NDUFA6, NDUFB1, NDUFB10, NDUFB11, NDUFB2, NDUFB4, NDUFB7, NDUFB8, NDUFB9, NDUFS5, NDUFS7, NEDD8, NFATC2, NFATC3, NFKBIA, NFKBIZ, NHERF1, NICOL1, NIPBL, NKG7, NKTR, NME2, NOP10, NOP53, NOSIP, NPM1, NR3C1, NR4A1, NR4A2, NR4A3, NRDC, NSA2, OAZ1, OCIAD2, ODC1, OGA, OS9, OST4, OSTF1, P2RY8, P4HB, PABPC1, PAFAH1B1, PARK7, PARP8, PBXIP1, PCBP2, PCM1, PDCD4, PDE4D, PDIA3, PEBP1, PECAM1, PET100, PFDN5, PFN1, PHB2, PHLDA1, PIK3R1, PKM, PLAAT4, PLAC8, PLEK, PLEKHA1, PLEKHF1, PLP2, PNISR, PNP, POLR1D, POLR2A, POLR2G, POLR2L, POMP, PPA1, PPDPF, PPIA, PPP1CA, PPP1R12A, PPP1R15A, PPP2R5C, PRDM1, PRDX1, PRDX5, PRELID1, PRF1, PRKCH, PRMT2, PRPF38B, PRPF8, PRR13, PRRC2C, PRSS23, PSAP, PSMB1, PSMB10, PSMB3, PSMB9, PSME1, PTBP3, PTGDR, PTGER2, PTMA, PTMS, PTPN22, PTPN4, PTPN7, PTPRA, PTPRC, PXN, PYHIN1, RAB27A, RAB37, RAB5IF, RAB8B, RABGAP1L, RAC1, RAC2, RACK1, RALGAPA1, RALGDS, RAN, RAP1B, RASA3, RASAL3, RASGRP2, RBIS, RBM25, RBM3, RBM39, RBX1, REL, RESF1, RGCC, RGS1, RGS10, RHOA, RHOC, RHOH, RIPOR2, RNF125, RNF149, RNF19A, RNF213, ROCK1, ROMO1, RORA, RPL10, RPL10A, RPL11, RPL12, RPL13, RPL13A, RPL14, RPL15, RPL17, RPL18, RPL18A, RPL19, RPL21, RPL22, RPL22L1, RPL23, RPL23A, RPL24, RPL26, RPL27, RPL27A, RPL28, RPL29, RPL3, RPL30, RPL31, RPL32, RPL34, RPL35, RPL35A, RPL36, RPL36A, RPL36AL, RPL37, RPL37A, RPL38, RPL39, RPL4, RPL41, RPL5, RPL6, RPL7, RPL7A, RPL8, RPL9, RPLP0, RPLP1, RPLP2, RPS11, RPS12, RPS13, RPS14, RPS15, RPS15A, RPS16, RPS17, RPS18, RPS19, RPS2, RPS20, RPS21, RPS23, RPS24, RPS25, RPS26, RPS27, RPS27A, RPS28, RPS29, RPS3, RPS3A, RPS4X, RPS5, RPS6, RPS6KA1, RPS7, RPS8, RPS9, RPSA, RSF1, RSL24D1, RSRP1, RTF1, RUNX3, RWDD1, S100A10, S100A11, S100A4, S100A6, S1PR5, SAMHD1, SAMSN1, SAP18, SASH3, SATB1, SCAF11, SDF4, SEC61B, SEC61G, SELENOH, SELENOK, SELENOW, SELL, SELPLG, SEM1, SEMA4D, SEPTIN1, SEPTIN2, SERF2, SERINC1, SERPINB1, SERTAD1, SESN1, SETX, SF1, SF3B1, SF3B5, SH2D1A, SH2D1B, SH3BGRL3, SH3BP5, SH3KBP1, SIRPG, SKP1, SLC20A1, SLC25A5, SLC25A6, SLC2A3, SLC38A1, SLC38A2, SLC44A2, SLC4A10, SLFN5, SMARCA5, SMCHD1, SMDT1, SMG1, SNRPB, SNRPC, SNRPD1, SNRPD2, SNRPF, SNRPG, SNU13, SNX3, SOCS1, SOCS3, SOD1, SON, SORL1, SPCS1, SPN, SPOCK2, SPON2, SPPL2A, SPTAN1, SRGN, SRI, SRP14, SRP9, SRPK2, SRPRA, SRRM2, SRRT, SRSF11, SRSF7, SSH2, SSR4, SSU72, STAT3, STAT4, STK10, STK17A, STK17B, STK38, STK4, STMP1, SUB1, SUMO2, SUN2, SYNE1, SYNE2, SYNRG, SYTL1, SYTL3, TAGAP, TAGLN2, TALDO1, TAP2, TAPBP, TBCA, TBX21, TC2N, TCF25, TENT5C, TES, TFDP2, TGFBR2, TGFBR3, TGOLN2, THEMIS2, TIGIT, TLE5, TLN1, TMA7, TMBIM6, TMC8, TMED10, TMEM219, TMEM258, TMIGD2, TMSB10, TMSB4X, TNFAIP3, TNFRSF18, TNFRSF1B, TNFRSF9, TNFSF9, TNRC6B, TOB1, TOMM22, TOMM5, TOMM6, TOMM7, TOX, TPI1, TPST2, TPT1, TRA2A, TRAPPC1, TRIR, TRMT112, TSPAN32, TSPO, TSTD1, TTC38, TTC39C, TUBA1A, TUBA4A, TUBB4B, TXK, TXN, TXNIP, TYROBP, UBA52, UBB, UBE2F, UBE2L6, UBL5, UCP2, UFC1, UHMK1, UQCR10, UQCR11, UQCRB, UQCRH, UQCRQ, USP15, USP34, UTRN, UXT, VIM, VPS13C, VSIR, WDR83OS, WIPF1, WNK1, XBP1, XCL1, XCL2, XRN1, YBX1, YPEL5, ZAP70, ZBTB38, ZC3HAV1, ZEB2, ZFP36, ZFP36L2, ZNF207, ZNF292, ZNF331, ZNF683, ZNF800
